Source: Rummagene, which extracts columns of genes from supplementary tables. Genes are given as human symbols even where the study used another organism, and not in the table's order.

Genes (5): ADIPOQ, APOC3, ENTREP3, GGT1, UGT1A9
Column: 41467_2018_7070_MOESM4_ESM.xlsx-Variants_included_in_burdens-Unnamed_1
Caption: In total, twenty burden signals exceed the study-wide significance threshold of 2.0 × **1**  Dataset 1

Paper: PMC6220258
